Paper: PMC10606439
Source: Rummagene, which extracts columns of genes from supplementary tables. Genes are given as human symbols even where the study used another organism, and not in the table's order.

Column: ijms-24-15134.nxml--Parameters
Caption: secretion levels of pivotal cytokines: granzyme B, IFN-gamma, TNF-alpha, sFasL, and IL-2 (Figure 6, **Table 2**)  Quantitative Analysis of Cytokine Production Levels in MAGEA4-Transduced T-Cell after Co-Culture with the SK-MEL-37 LineGranzyme AGranzyme BGranulysinPerforinIL-17IFN-gammaTNF-alphaFasLFasIL-6IL-2IL-4IL-10
Genes (7): IFNG, IL10, IL17A, IL2, IL4, IL6, TNF
